Paper: PMC7467277
Gene lists read by software from the paper's tables and supplementary files (Rummagene). Names were converted to human gene symbols, whatever the organism studied; row order is not kept.

Column: pone.0238477.s003.xlsx-S3_Table-Supplementary_Table_3
Caption: (CGC) genes (n = 576) from the Catalogue of Somatic Mutations in Cancer (COSMIC) (**S3 Table**)  Tier 1 Cancer Gene Census (CGC) genes from the Catalogue of Somatic Mutations in Cancer (COSMIC).(XLSX)  Click here for additional data file
Genes (576): ABI1 ABL1 ABL2 ACKR3 ACSL3 ACVR1 ACVR2A AFDN AFF1 AFF3 AFF4 AKT1 AKT2 ALK AMER1 APC APOBEC3B AR ARHGAP26 ARHGEF12 ARID1A ARID1B ARID2 ARNT ASPSCR1 ASXL1 ATF1 ATIC ATM ATP1A1 ATP2B3 ATR ATRX AXIN1 AXIN2 B2M BAP1 BARD1 BAX BCL10 BCL11A BCL11B BCL2 BCL3 BCL6 BCL7A BCL9 BCL9L BCOR BCORL1 BCR BIRC3 BLM BMPR1A BRAF BRCA1 BRCA2 BRD3 BRD4 BRIP1 BTG1 BTK BUB1B CACNA1D CALR CAMTA1 CANT1 CARD11 CARS1 CASP8 CBFA2T3 CBFB CBL CBLB CBLC CCDC6 CCNB1IP1 CCND1 CCND2 CCND3 CCNE1 CD274 CD74 CD79A CD79B CDC73 CDH1 CDH11 CDK12 CDK4 CDK6 CDKN1B CDKN2A CDKN2C CDX2 CEBPA CEP43 CHCHD7 CHD4 CHEK2 CIC CIITA CLIP1 CLTC CLTCL1 CNBP CNOT3 CNTRL COL1A1 COL2A1 CREB1 CREB3L1 CREB3L2 CREBBP CRLF2 CRTC1 CRTC3 CSF3R CTCF CTNNB1 CUX1 CXCR4 CYLD DAXX DCTN1 DDB2 DDIT3 DDR2 DDX10 DDX3X DDX5 DDX6 DEK DICER1 DNAJB1 DNM2 DNMT3A DROSHA EBF1 EGFR EIF3E EIF4A2 ELF4 ELK4 ELL EML4 EP300 EPAS1 EPS15 ERBB2 ERBB3 ERBB4 ERC1 ERCC2 ERCC3 ERCC4 ERCC5 ERG ESR1 ETNK1 ETV1 ETV4 ETV5 ETV6 EWSR1 EXT1 EXT2 EZH2 EZR FANCA FANCC FANCD2 FANCE FANCF FANCG FAS FAT1 FAT4 FBXO11 FBXW7 FCGR2B FCRL4 FES FEV FGFR1 FGFR2 FGFR3 FGFR4 FH FHIT FIP1L1 FLCN FLI1 FLT3 FLT4 FOXA1 FOXL2 FOXO1 FOXO3 FOXO4 FOXP1 FSTL3 FUBP1 FUS GAS7 GATA1 GATA2 GATA3 GNA11 GNAQ GNAS GOLGA5 GOPC GPC3 GPHN GRIN2A H3-3A H3-3B H3C2 H4C9 HERPUD1 HEY1 HIF1A HIP1 HLA-A HLF HMGA1 HMGA2 HNF1A HNRNPA2B1 HOOK3 HOXA11 HOXA13 HOXA9 HOXC11 HOXC13 HOXD11 HOXD13 HRAS HSP90AA1 HSP90AB1 IDH1 IDH2 IGH IGK IGL IKBKB IKZF1 IL2 IL21R IL6ST IL7R IRF4 IRS4 ITK JAK1 JAK2 JAK3 JUN KAT6A KAT6B KCNJ5 KDM5A KDM5C KDM6A KDR KDSR KEAP1 KIF5B KIT KLF4 KLF6 KLK2 KMT2A KMT2C KMT2D KNL1 KRAS KTN1 LASP1 LATS1 LATS2 LCK LEF1 LIFR LMNA LMO1 LMO2 LPP LRIG3 LRP1B LYL1 LZTR1 MAF MAFB MALT1 MAML2 MAP2K1 MAP2K2 MAP2K4 MAP3K1 MAP3K13 MAPK1 MAX MDM2 MDM4 MECOM MED12 MEN1 MET MITF MLF1 MLH1 MLLT1 MLLT10 MLLT11 MLLT3 MLLT6 MN1 MPL MRTFA MSH2 MSH6 MSI2 MSN MTCP1 MTOR MUC1 MUTYH MYB MYC MYCL MYCN MYD88 MYH11 MYH9 MYO5A MYOD1 NAB2 NBN NCOA1 NCOA2 NCOA4 NCOR1 NCOR2 NDRG1 NF1 NF2 NFATC2 NFE2L2 NFIB NFKB2 NFKBIE NIN NKX2-1 NONO NOTCH1 NOTCH2 NPM1 NR4A3 NRAS NRG1 NSD1 NSD2 NSD3 NT5C2 NTRK1 NTRK3 NUMA1 NUP214 NUP98 NUTM1 NUTM2A NUTM2B OLIG2 P2RY8 PAFAH1B2 PALB2 PATZ1 PAX3 PAX5 PAX7 PAX8 PBRM1 PBX1 PCM1 PDCD1LG2 PDE4DIP PDGFB PDGFRA PDGFRB PER1 PHF6 PHOX2B PICALM PIK3CA PIK3CB PIK3R1 PIM1 PLAG1 PLCG1 PML PMS2 POLD1 POLE POLQ POT1 POU2AF1 POU5F1 PPARG PPFIBP1 PPM1D PPP2R1A PPP6C PRCC PRDM1 PRDM16 PREX2 PRF1 PRKACA PRKAR1A PRRX1 PSIP1 PTCH1 PTEN PTK6 PTPN11 PTPN13 PTPRB PTPRC PTPRK PTPRT QKI RABEP1 RAC1 RAD21 RAD51B RAF1 RANBP2 RAP1GDS1 RARA RB1 RBM10 RBM15 RECQL4 REL RET RHOA RHOH RMI2 RNF213 RNF43 ROS1 RPL10 RPL22 RPL5 RPN1 RSPO2 RSPO3 RUNX1 RUNX1T1 SALL4 SBDS SDC4 SDHA SDHAF2 SDHB SDHC SDHD SET SETBP1 SETD2 SF3B1 SFPQ SFRP4 SH2B3 SH3GL1 SIX1 SLC34A2 SLC45A3 SMAD2 SMAD3 SMAD4 SMARCA4 SMARCB1 SMARCD1 SMARCE1 SMO SND1 SOCS1 SOX2 SPEN SPOP SRC SRSF2 SRSF3 SS18 SS18L1 SSX1 SSX2 SSX4 STAG2 STAT3 STAT5B STAT6 STIL STK11 STRN SUFU SUZ12 SYK TAF15 TAL1 TAL2 TBL1XR1 TBX3 TCEA1 TCF12 TCF3 TCF7L2 TCL1A TENT5C TERT TET1 TET2 TFE3 TFEB TFG TGFBR2 TLX1 TLX3 TMEM127 TMPRSS2 TNFAIP3 TNFRSF14 TNFRSF17 TOP1 TP53 TP63 TPM3 TPM4 TPR TRA TRAF7 TRB TRD TRIM24 TRIM27 TRIM33 TRIP11 TRRAP TSC1 TSC2 TSHR U2AF1 UBR5 USP6 USP8 VHL WAS WDCP WIF1 WRN WT1 WWTR1 XPA XPC XPO1 YWHAE ZBTB16 ZFHX3 ZMYM2 ZNF331 ZNF384 ZNF521 ZRSR2

Column: pone.0238477.s001.xlsx-S1_Table-S1_Table
Caption: CNA (i.e. amplification or deletion in at least 10% of tumor samples) were identified (**S1 Table**)  Genes with recurrent somatic CNA in at least 10% of tumors.(XLSX)  Click here for additional data file
Genes (1204): ABCC5 ABCF3 ABHD8 ACAP2 ACP5 ACP6 ACTL10 ACTL6A ACTN4 ACTRT3 ADAM15 ADAM28 ADAM7 ADAMDEC1 ADAMTSL4 ADAR ADCY8 ADGRE2 ADGRE3 ADGRE5 ADGRL1 ADIPOQ ADK ADRA1A ADRM1 AGO2 AHCY AHSG AKAP8 AKAP8L AKIRIN1 AKT2 ALG3 ALKBH6 ANGPTL6 ANGPTL8 ANK1 ANKLE1 ANKRD27 ANKRD34A ANKRD35 ANO8 ANP32E ANXA9 AP1M1 AP1M2 AP2M1 AP3M2 APH1A APLP1 APOD AQP10 ARHGAP33 ARHGEF10 ARHGEF2 ARNT ARRDC2 ASAP1 ASF1B ASH1L ASXL1 ATG4D ATP11B ATP13A3 ATP13A4 ATP13A5 ATP4A ATP8B2 ATPSCKMT B3GNT3 B3GNT5 BABAM1 BCHE BCL2L1 BCL6 BCL7C BCL9 BDH1 BEST2 BGLAP BIN3 BLVRB BNIP3L BNIPL BOLA1 BPIFA1 BPIFA3 BPIFB1 BPIFB2 BPIFB6 BRD4 BST2 C2CD4D C6 C7 C9 CA14 CABLES2 CACNA1A CALR CALR3 CAMK2N2 CAP1 CAPN12 CAPNS1 CAPSL CARD6 CARM1 CASKIN2 CASP14 CATSPERG CBFA2T2 CC2D1A CCAR2 CCDC159 CCDC25 CCDC30 CCDC39 CCDC50 CCER2 CCM2L CCN4 CCNE1 CCNE2 CCNP CCT3 CD160 CD22 CDC37 CDC42SE1 CDCA2 CDK12 CDK5RAP1 CDKN2D CEBPA CEBPG CELF3 CEP19 CEP89 CERS2 CFAP144 CGN CHD1L CHERP CHMP7 CHRD CHRNA2 CHRNA6 CHRNB2 CHRNB3 CHST8 CHTOP CIART CIB3 CITED4 CKS1B CLC CLCF1 CLCN2 CLDN1 CLDN11 CLDN16 CLDN19 CLEC17A CLIP3 CLK2 CLN8 CLU CNN1 COL5A3 COLGALT1 COMMD7 COMTD1 COX4I2 COX6B1 COX7A1 CPAMD8 CPN2 CPQ CRCT1 CREB3L4 CRNN CRTC2 CRYGS CSF3 CSMD1 CTPS1 CTSK CTSS CYP4F11 CYP4F12 CYP4F2 CYP4F22 CYP4F3 CYP4F8 CYRIB DAB2 DAND5 DAP3 DBNDD2 DCAF15 DCST1 DCST2 DCUN1D1 DDA1 DDX39A DEFB115 DEFB116 DEFB118 DEFB119 DEFB121 DEFB123 DEFB124 DENND3 DENND4B DGKG DHPS DKK4 DLG1 DLGAP1 DLGAP2 DLL3 DMD DMKN DNAAF11 DNAJB1 DNAJB11 DNAJC19 DNASE2 DNM2 DNMT1 DNMT3B DOCK5 DOCK6 DPF1 DPM3 DPY19L3 DPY19L4 DPYSL2 DRC9 DUSP15 DUSP29 DVL3 DYNLT2B DYRK1B EBF2 EBNA1BP2 ECE2 ECM1 ECSIT ECT2 EFNA1 EFNA3 EFNA4 EFR3A EGFLAM EGR3 EHHADH EID2 EID2B EIF2B5 EIF3G EIF3K EIF4A2 EIF4G1 EIF5A2 ELAVL3 ELOF1 ENSA ENTPD4 ENTREP3 EPHB3 EPHX2 EPHX3 EPOR EPS15L1 ERBB2 ERICH1 ERICH5 ESCO2 ESRP1 ETV2 ETV5 EYA2 F2RL3 FAAP24 FAM131A FAM187B FAM32A FAM43A FARSA FBL FBLN2 FBXL12 FBXO17 FBXO25 FBXO45 FBXW9 FCGBP FCGR1A FCHO1 FDPS FDX2 FETUB FFAR1 FFAR2 FFAR3 FGF12 FLAD1 FLG FLG2 FMO5 FNDC3B FNTA FOXD4L1 FOXS1 FSBP FXR1 FYB1 FYTTD1 GABPB2 GADD45GIP1 GAPDHS GARRE1 GATA5 GATAD2B GBA1 GCDH GDF6 GET3 GGN GHSR GINS4 GIPC1 GJA5 GJA8 GLIS3 GLMP GMFG GMNC GNB4 GNRH1 GOLGA7 GOLIM4 GOLPH3 GOLPH3L GON4L GP5 GPAT4 GPATCH1 GPHRA GPHRB GPI GPR160 GRAMD1A GRB2 GRB7 GRHL2 GSDMA GSDMB GSDMC GTPBP3 H2AC18 H2AC20 H2AC21 H2BC18 H2BC21 H3C13 H3C15 H4C14 HACL2 HAMP HAUS5 HAUS8 HAX1 HCK HCN3 HCST HES1 HGSNAT HHLA1 HIPK4 HJV HM13 HNRNPL HOOK2 HOOK3 HORMAD1 HPN HRG HRH3 HRNR HSH2D HSPB6 HTR3C HTR3D HTR3E ICAM1 ICAM3 ICAM4 ICAM5 ID1 IER2 IFNL1 IFNL2 IFNL3 IFNL4 IGF2BP2 IGFLR1 IKBKB IKZF3 IL12RB1 IL1A IL1B IL1RAP IL1RN IL27RA IL36A IL36B IL36G IL36RN IL37 IL38 IL6R IL7R ILF2 ILF3 INSL3 INTS3 INTS8 IRX4 ITCH ITGA10 ITGB4 IVL JAK3 JTB JUNB KANK2 KAT6A KAT6B KCNK6 KCNMB2 KCNMB3 KCNN1 KCNN3 KCNQ3 KCNS1 KCTD1 KCTD15 KCTD9 KEAP1 KHDC4 KIF3B KIRREL2 KLF1 KLF2 KLHL24 KLHL6 KMT2B KNG1 KPRP KRI1 KRTCAP2 KRTDAP LAMA5 LAMP3 LAMTOR2 LAPTM4B LCE1A LCE1B LCE1C LCE1D LCE1E LCE1F LCE2A LCE2B LCE2C LCE2D LCE3A LCE3B LCE3C LCE3D LCE3E LCE4A LCE5A LCE6A LDLR LELP1 LENEP LEUTX LGALS13 LGALS14 LGALS16 LGALS7 LGALS7B LIFR LIN37 LINGO4 LIPH LIX1L LMBRD2 LMLN LMNA LOXL2 LPCAT1 LPP LRATD2 LRCH3 LRFN1 LRFN3 LRMDA LRP1B LRP3 LRRC15 LRRC31 LRRC34 LRRC3C LRRIQ4 LSG1 LSM14A LSM4 LSR LYL1 LYPLA1 LYSMD1 MAG MAGEF1 MAN2B1 MAP1S MAP3K10 MAP3K13 MAP4K1 MAP6D1 MAPRE1 MARK2 MASP1 MAST1 MAST3 MATN2 MATN4 MB21D2 MBD3L1 MCCC1 MCF2L2 MCL1 MCTS2 MECOM MED24 MED26 MED29 MELTF MEX3A MFN1 MFSD2A MIEN1 MINDY1 MISP3 MLLT11 MRI1 MROH2B MRPL15 MRPL34 MRPL36 MRPL4 MRPL47 MRPL9 MRPS12 MRPS21 MSL1 MSTO1 MTDH MTERF3 MTG2 MTMR11 MTMR12 MTSS1 MTX1 MUC1 MUC16 MUC20 MUC4 MVB12A MYC MYCL MYL12A MYL12B MYLK2 MYNN MYO15B MYO9B MYOM1 NAALADL2 NACC1 NADK2 NANOS3 NBPF10 NBPF11 NBPF12 NBPF14 NBPF15 NBPF20 NBPF8 NBPF9 NCBP2 NCBP2AS2 NCCRP1 NCEH1 NCOA2 NCOA3 NDRG1 NDUFAF6 NDUFB5 NDUFB7 NDUFB9 NDUFS5 NDUFS6 NECAB3 NEDD9 NEFL NEFM NEUROD2 NFIX NFKBIB NFKBID NIBAN3 NKX2-6 NKX3-1 NKX6-3 NLGN1 NOL4L NOTCH2 NOTCH2NLA NOTCH3 NPHS1 NPR1 NPR3 NR1D1 NR2F6 NRROS NSMCE2 NTSR1 NUDT17 NUDT19 NUP210L NWD1 NXNL1 OAZ3 OC90 OCEL1 ODAD3 OLFM2 OPA1 OR10H1 OR10H2 OR10H3 OR10H4 OR10H5 OR1I1 OR1M1 OR4F21 OR7A10 OR7A17 OR7A5 OR7C1 OR7C2 OR7D2 OR7D4 OR7E24 OR7G1 OR7G2 OR7G3 ORMDL3 OSBPL2 OSMR OSTN OTUD7B OVOL3 OXCT1 P2RY11 P3H1 P3H2 PAF1 PAK2 PAK4 PALM3 PAQR6 PARL PAX8 PBK PBXIP1 PCYT1A PDCD10 PDCD2L PDCD5 PDE4A PDE4C PDE4D PDE4DIP PDLIM2 PDRG1 PDZD2 PDZK1 PEBP4 PEDS1-UBE2V1 PEPD PEX11B PEX5L PGAP3 PGLS PGLYRP2 PGLYRP3 PGLYRP4 PHC3 PHF20L1 PI3 PI4KB PIAS3 PIGT PIGX PIGZ PIK3CA PIN1 PIP5K1A PIWIL2 PKLR PKN1 PLAAT1 PLAGL2 PLAT PLCXD3 PLD1 PLD3 PLEKHF1 PLEKHF2 PLEKHG2 PLEKHO1 PLPPR2 PLVAP PMF1 PMF1-BGLAP PMVK PNMA2 PNMT PODNL1 POFUT1 POGZ POLB POLD4 POLR2H POLR2I POLR3C POLR3GL POMK POP1 POP4 POTEA POU5F1B PPAN PPAN-P2RY11 PPIAL4A PPIAL4D PPIAL4E PPIAL4G PPIH PPP1CA PPP1R14A PPP1R1B PPP1R2 PPP2R2A PPP3CC PPT1 PRDX2 PRKAA1 PRKAB2 PRKACA PRKCI PRKCSH PRODH2 PROSER3 PRPF3 PRR9 PRUNE1 PRX PSD4 PSENEN PSMB4 PSMC4 PSMD2 PSMD3 PSMD4 PSMD8 PTDSS1 PTGER1 PTGER4 PTK2 PTK2B PTPRF PYDC2 PYGO2 QTRT1 R3HCC1 RAB13 RAB25 RAB3D RAB8A RABL2A RAD23A RAD54B RAD9A RANBP3L RASAL3 RASGRP4 RAVER1 RBBP8NL RBM42 RBM8A RBPJL RCOR2 RDH8 REM1 RFC4 RFX1 RFX5 RGL3 RGS20 RGS9BP RHBG RHOBTB2 RHPN2 RICTOR RIDA RIIAD1 RINL RIT1 RLF RLN3 RNASEH2A RNF115 RNF139 RNF168 RNF170 RORC RP1 RPL18A RPL22L1 RPL30 RPL35A RPL37 RPL39L RPN2 RPRD2 RPS16 RPS21 RPS27 RPTN RTBDN RTP1 RTP2 RTP4 RUBCN RUMY2 RUMY3 RUMY4 RUSC1 RXFP4 RYR1 S100A1 S100A10 S100A11 S100A12 S100A13 S100A14 S100A16 S100A2 S100A3 S100A4 S100A5 S100A6 S100A7 S100A7A S100A8 S100A9 S1PR2 S1PR5 SAMD1 SAMD4B SAMD7 SAMD8 SAP30BP SARS2 SBSN SCAMP3 SCARA3 SCARA5 SCGB2B2 SCN1B SCNM1 SDC2 SDC4 SDHAF1 SEC22B SEC62 SELENBP1 SELENOV SEMA4A SEMA5A SEMA6C SEMG1 SEMG2 SENP2 SENP5 SERPINI1 SERPINI2 SERTAD1 SERTAD3 SETDB1 SF3B4 SFRP1 SGCZ SHC1 SHE SHFL SIN3B SIPA1L3 SIRT2 SKIL SKP2 SLA SLC1A3 SLC1A6 SLC20A2 SLC25A37 SLC25A44 SLC27A1 SLC27A3 SLC2A2 SLC35E1 SLC35F5 SLC39A1 SLC39A14 SLC44A2 SLC45A4 SLC50A1 SLC51A SLC5A5 SLC6A3 SLC7A10 SLC7A14 SLC7A9 SLCO4A1 SLPI SMARCA4 SMCO1 SMCP SMG5 SMIM13 SMIM19 SMIM7 SNAPIN SNTA1 SNX27 SORBS3 SOX17 SOX2 SPATA16 SPC24 SPEF2 SPINT2 SPRED3 SPRR1A SPRR1B SPRR2A SPRR2B SPRR2D SPRR2E SPRR2F SPRR2G SPRR3 SPRR4 SQLE SS18L1 SSR2 SST ST3GAL1 ST6GAL1 STARD3 STC1 STK4 STMN4 STX10 SUB1 SUN5 SUPT5H SV2A SWSAP1 SYCE2 SYCN SYDE1 SYNE4 SYS1 SYT11 TAF4B TARS2 TATDN1 TBC1D10C TBCB TBCCD1 TBL1XR1 TCAP TCEA1 TCHH TCHHL1 TDRD10 TDRD12 TDRKH TDRP TECR TEKTL1 TFRC TG TGIF1 THAP1 THAP8 THBS3 THEM4 THEM5 THPO THRA TIMM29 TIMM50 TIPE2 TM4SF19 TM9SF4 TMED1 TMEM147 TMEM170B TMEM205 TMEM207 TMEM212 TMEM221 TMEM38A TMEM41A TMEM44 TMEM65 TMEM71 TMEM79 TMEM94 TMOD4 TNFAIP8L2-SCNM1 TNFRSF10A TNFRSF10B TNFRSF10C TNFRSF10D TNFSF10 TNIK TNK2 TNPO2 TP53INP1 TP53TG5 TP63 TPM3 TPM4 TPRG1 TPX2 TRA2B TRIB1 TRIM35 TRIM46 TRIR TRIT1 TRMT1 TSACC TSHZ3 TSLIG3C TSPAN16 TSPYL5 TTC14 TTC33 TTC9B TTLL9 TUFT1 TXNIP TYK2 TYROBP TYW2 U2AF1L4 UBA2 UBAP2L UBE2Q1 UBE2V1 UBL5 UBQLN4 UBXN7 UGT3A1 UGT3A2 UNC13A UNK UPK1A UQCRB UQCRFS1 URI1 USE1 USF2 USHBP1 USP13 UTS2B VDAC2 VDAC3 VDR VHLL VIRMA VPS45 VPS72 VPS8 VSTM2B VWA5B2 WASHC5 WDR49 WDR53 WDR62 WDR83 WDR83OS WDR87 WDR88 WFDC12 WFDC5 WIZ WTIP WWOX XKR7 XXYLT1 YBX1 YEATS2 YIF1B YIPF2 YJU2B YY1AP1 ZBBX ZBTB32 ZBTB7B ZC3H3 ZDHHC19 ZFP36 ZFR ZGLP1 ZMAT3 ZMYND8 ZNF136 ZNF146 ZNF181 ZNF20 ZNF217 ZNF254 ZNF30 ZNF302 ZNF317 ZNF333 ZNF433 ZNF439 ZNF44 ZNF440 ZNF441 ZNF442 ZNF443 ZNF490 ZNF491 ZNF503 ZNF507 ZNF536 ZNF546 ZNF558 ZNF559 ZNF559-ZNF177 ZNF562 ZNF563 ZNF564 ZNF565 ZNF572 ZNF596 ZNF599 ZNF625 ZNF627 ZNF639 ZNF653 ZNF687 ZNF69 ZNF699 ZNF700 ZNF709 ZNF726 ZNF763 ZNF780A ZNF780B ZNF791 ZNF792 ZNF799 ZNF823 ZNF844 ZNF846 ZNF878 ZNG1B ZPBP2 ZSWIM4

Column: pone.0238477.s002.xlsx-S2_Table-Unnamed_0
Caption: Table. GRCh38 coordinates of each identified gene was obtained from the Galaxy platform [11] (**S2 Table**)  GRCh38 coordinates of identified genes.(XLSX)  Click here for additional data file
Genes (1197): ABCC5 ABCF3 ABHD8 ACAP2 ACP5 ACP6 ACTL10 ACTL6A ACTN4 ACTRT3 ADAM15 ADAM28 ADAM7 ADAMDEC1 ADAMTSL4 ADAR ADCY8 ADGRE2 ADGRE3 ADGRE5 ADGRL1 ADIPOQ ADK ADRA1A ADRM1 AGO2 AHCY AHSG AKAP8 AKAP8L AKIRIN1 AKT2 ALG3 ALKBH6 ANGPTL6 ANGPTL8 ANK1 ANKLE1 ANKRD27 ANKRD34A ANKRD35 ANO8 ANP32E ANXA9 AP1M1 AP1M2 AP2M1 AP3M2 APH1A APLP1 APOD AQP10 ARHGAP33 ARHGEF10 ARHGEF2 ARNT ARRDC2 ASAP1 ASF1B ASH1L ASXL1 ATG4D ATP11B ATP13A3 ATP13A4 ATP13A5 ATP4A ATP8B2 B3GNT3 B3GNT5 BABAM1 BCHE BCL2L1 BCL6 BCL9 BDH1 BEST2 BGLAP BIN3 BLVRB BNIP3L BNIPL BOLA1 BPIFA1 BPIFA3 BPIFB1 BPIFB2 BPIFB6 BRD4 BRME1 BST2 C19orf12 C19orf33 C19orf38 C19orf44 C19orf47 C19orf53 C19orf67 C1orf54 C1orf56 C20orf144 C20orf203 C2CD4D C3orf70 C6 C7 C8orf58 C9 CA14 CABLES2 CACNA1A CALR CALR3 CAMK2N2 CAP1 CAPN12 CAPNS1 CAPSL CARD6 CARM1 CASKIN2 CASP14 CATSPERG CBFA2T2 CC2D1A CCAR2 CCDC159 CCDC25 CCDC30 CCDC39 CCDC50 CCER2 CCM2L CCNE1 CCNE2 CCNP CCT3 CD160 CD22 CDC37 CDC42SE1 CDCA2 CDK12 CDK5RAP1 CDKN2D CEBPA CEBPG CELF3 CEP19 CEP89 CERS2 CFAP141 CFAP144 CFAP418 CGN CHD1L CHERP CHMP7 CHRD CHRNA2 CHRNA6 CHRNB2 CHRNB3 CHST8 CHTOP CIART CIB3 CITED4 CKS1B CLC CLCF1 CLCN2 CLDN1 CLDN11 CLDN16 CLDN19 CLEC17A CLIP3 CLK2 CLN8 CLU CNN1 COL5A3 COLGALT1 COMMD7 COMTD1 COX4I2 COX6B1 COX7A1 CPAMD8 CPN2 CPQ CRCT1 CREB3L4 CRNN CRTC2 CRYGS CSF3 CSMD1 CTPS1 CTSK CTSS CYP4F11 CYP4F12 CYP4F2 CYP4F22 CYP4F3 CYP4F8 CYRIB DAB2 DAND5 DAP3 DBNDD2 DCAF15 DCST1 DCST2 DCUN1D1 DDA1 DDX39A DEFB115 DEFB116 DEFB118 DEFB119 DEFB121 DEFB123 DEFB124 DENND3 DENND4B DGKG DHPS DKK4 DLG1 DLGAP1 DLGAP2 DLL3 DMKN DNAAF11 DNAJB1 DNAJB11 DNAJC19 DNASE2 DNM2 DNMT1 DNMT3B DOCK5 DOCK6 DPF1 DPM3 DPY19L3 DPY19L4 DPYSL2 DRC9 DUSP15 DUSP29 DVL3 DYNLT2B DYRK1B EBF2 EBNA1BP2 ECE2 ECM1 ECSIT ECT2 EFNA1 EFNA3 EFNA4 EFR3A EGFLAM EGR3 EHHADH EID2 EID2B EIF2B5 EIF3G EIF3K EIF4A2 EIF4G1 EIF5A2 ELAVL3 ELOF1 ENSA ENTPD4 ENTREP3 EPHB3 EPHX2 EPHX3 EPOR EPS15L1 ERBB2 ERICH1 ERICH5 ESCO2 ESRP1 ETV2 ETV5 EYA2 F2RL3 FAAP24 FAM131A FAM187B FAM32A FAM43A FARSA FBL FBLN2 FBXL12 FBXO17 FBXO25 FBXO45 FBXW9 FCGBP FCGR1A FCHO1 FDPS FETUB FFAR1 FFAR2 FFAR3 FGF12 FLAD1 FLG FLG2 FMO5 FNDC3B FNTA FOXD4L1 FOXS1 FSBP FXR1 FYB1 FYTTD1 GABPB2 GADD45GIP1 GAPDHS GARRE1 GATA5 GATAD2B GBA1 GCDH GDF6 GGN GHSR GINS4 GIPC1 GJA5 GJA8 GLMP GMFG GMNC GNB4 GNRH1 GOLGA7 GOLIM4 GOLPH3 GOLPH3L GON4L GP5 GPAT4 GPATCH1 GPHRA GPHRB GPI GPR160 GRAMD1A GRB2 GRB7 GRHL2 GSDMA GSDMB GSDMC GTPBP3 H2AC18 H2AC20 H2AC21 H2BC18 H2BC21 H3C13 H3C15 H4C14 HACL2 HAMP HAUS5 HAUS8 HAX1 HCK HCN3 HCST HES1 HGSNAT HHLA1 HIPK4 HJV HM13 HNRNPL HOOK2 HOOK3 HORMAD1 HPN HRG HRH3 HRNR HSH2D HSPB6 HTR3C HTR3D HTR3E ICAM1 ICAM3 ICAM4 ICAM5 ID1 IER2 IFNL1 IFNL2 IFNL3 IFNL4 IGF2BP2 IGFLR1 IKBKB IKZF3 IL12RB1 IL1A IL1B IL1RAP IL1RN IL27RA IL36A IL36B IL36G IL36RN IL37 IL38 IL6R IL7R ILF2 ILF3 INSL3 INTS3 INTS8 IRX4 ITCH ITGA10 ITGB4 IVL JAK3 JTB JUNB KANK2 KAT6A KAT6B KCNK6 KCNMB2 KCNMB3 KCNN1 KCNN3 KCNQ3 KCNS1 KCTD1 KCTD15 KCTD9 KEAP1 KHDC4 KIF3B KIRREL2 KLF1 KLF2 KLHL24 KLHL6 KMT2B KNG1 KPLCE KPRP KRI1 KRTCAP2 KRTDAP LAMA5 LAMP3 LAMTOR2 LAPTM4B LCE1A LCE1B LCE1C LCE1D LCE1E LCE1F LCE2A LCE2B LCE2C LCE2D LCE3A LCE3B LCE3C LCE3D LCE3E LCE4A LCE5A LCE6A LDLR LELP1 LENEP LEUTX LGALS13 LGALS14 LGALS16 LGALS7 LGALS7B LIFR LIN37 LINGO4 LIPH LIX1L LMBRD2 LMLN LMNA LOXL2 LPCAT1 LPP LRCH3 LRFN1 LRFN3 LRMDA LRP1B LRP3 LRRC15 LRRC31 LRRC34 LRRC3C LRRIQ4 LSG1 LSM14A LSM4 LSR LTAP1 LYL1 LYPLA1 LYSMD1 MAG MAGEF1 MAN2B1 MAP1S MAP3K10 MAP3K13 MAP4K1 MAP6D1 MAPRE1 MARK2 MASP1 MAST1 MAST3 MATN2 MATN4 MB21D2 MBD3L1 MCCC1 MCF2L2 MCL1 MECOM MED24 MED26 MED29 MELTF MEX3A MFN1 MFSD2A MIEN1 MINDY1 MISP3 MLLT11 MRI1 MROH2B MRPL15 MRPL34 MRPL36 MRPL4 MRPL47 MRPL9 MRPS12 MRPS21 MSL1 MSTO1 MTDH MTERF3 MTG2 MTMR11 MTMR12 MTSS1 MTX1 MUC1 MUC16 MUC20 MUC4 MVB12A MYC MYCL MYL12A MYL12B MYLK2 MYNN MYO15B MYO9B MYOM1 NAALADL2 NACC1 NADK2 NANOS3 NBPF10 NBPF11 NBPF12 NBPF14 NBPF15 NBPF20 NBPF8 NBPF9 NCBP2 NCCRP1 NCEH1 NCOA2 NCOA3 NDRG1 NDUFAF6 NDUFB5 NDUFB7 NDUFB9 NDUFS5 NDUFS6 NECAB3 NEFL NEFM NEUROD2 NFIX NFKBIB NFKBID NKX2-6 NKX3-1 NKX6-3 NLGN1 NOL4L NOTCH2 NOTCH3 NPHS1 NPR1 NPR3 NR1D1 NR2F6 NRROS NSMCE2 NTSR1 NUDT17 NUDT19 NUP210L NWD1 NXNL1 OAZ3 OC90 OCEL1 ODAD3 OLFM2 OPA1 OR10H1 OR10H2 OR10H3 OR10H4 OR10H5 OR1I1 OR1M1 OR7A10 OR7A17 OR7A5 OR7C1 OR7C2 OR7D2 OR7D4 OR7E24 OR7G1 OR7G2 OR7G3 ORMDL3 OSBPL2 OSMR OSTN OTUD7B OVOL3 OXCT1 P2RY11 P3H1 P3H2 PAF1 PAK2 PAK4 PALM3 PAQR6 PARL PAX8 PBK PBXIP1 PCYT1A PDCD10 PDCD2L PDCD5 PDE4A PDE4C PDE4DIP PDLIM2 PDRG1 PDZD2 PDZK1 PEBP4 PEDS1-UBE2V1 PEPD PEX11B PEX5L PGAP3 PGLS PGLYRP2 PGLYRP3 PGLYRP4 PHC3 PHF20L1 PI3 PI4KB PIAS3 PIGT PIGX PIGZ PIK3CA PIN1 PIP5K1A PIWIL2 PKLR PKN1 PLAGL2 PLAT PLCXD3 PLD1 PLD3 PLEKHF1 PLEKHF2 PLEKHG2 PLEKHO1 PLPPR2 PLVAP PMF1 PMF1-BGLAP PMVK PNMA2 PNMT PODNL1 POFUT1 POGZ POLB POLD4 POLR2H POLR2I POLR3C POLR3GL POMK POP1 POP4 POTEA POU5F1B PPAN PPAN-P2RY11 PPIAL4A PPIAL4D PPIAL4E PPIAL4G PPIH PPP1CA PPP1R14A PPP1R1B PPP1R2 PPP2R2A PPP3CC PPT1 PRDX2 PRKAA1 PRKAB2 PRKACA PRKCI PRKCSH PRODH2 PROSER3 PRPF3 PRR9 PRUNE1 PRX PSD4 PSENEN PSMB4 PSMC4 PSMD2 PSMD3 PSMD4 PSMD8 PTDSS1 PTGER1 PTGER4 PTK2 PTK2B PTPRF PYDC2 PYGO2 QTRT1 R3HCC1 RAB13 RAB25 RAB3D RAB8A RABL2A RAD23A RAD54B RAD9A RANBP3L RASAL3 RASGRP4 RAVER1 RBBP8NL RBM42 RBM8A RBPJL RCOR2 RDH8 REM1 RFC4 RFX1 RFX5 RGL3 RGS20 RGS9BP RHBG RHOBTB2 RHPN2 RICTOR RIDA RIIAD1 RINL RIT1 RLF RLN3 RNASEH2A RNF115 RNF139 RNF168 RNF170 RORC RP1 RPL18A RPL22L1 RPL30 RPL35A RPL37 RPL39L RPN2 RPRD2 RPS16 RPS21 RPS27 RPTN RTBDN RTP1 RTP2 RTP4 RUBCN RUMY2 RUMY3 RUMY4 RUSC1 RXFP4 RYR1 S100A1 S100A10 S100A11 S100A12 S100A13 S100A14 S100A16 S100A2 S100A3 S100A4 S100A5 S100A6 S100A7 S100A7A S100A8 S100A9 S1PR2 S1PR5 SAMD1 SAMD4B SAMD7 SAMD8 SAP30BP SARS2 SBSN SCAMP3 SCARA3 SCARA5 SCGB2B2 SCN1B SCNM1 SDC2 SDC4 SDHAF1 SEC22B SEC62 SELENBP1 SELENOV SEMA4A SEMA5A SEMA6C SEMG1 SEMG2 SENP2 SENP5 SERPINI1 SERPINI2 SERTAD1 SERTAD3 SETDB1 SF3B4 SFRP1 SHC1 SHE SIN3B SIPA1L3 SIRT2 SKIL SKP2 SLA SLC1A3 SLC1A6 SLC20A2 SLC25A37 SLC25A44 SLC27A1 SLC27A3 SLC2A2 SLC35E1 SLC35F5 SLC39A1 SLC39A14 SLC44A2 SLC45A4 SLC50A1 SLC51A SLC5A5 SLC6A3 SLC7A10 SLC7A14 SLC7A9 SLCO4A1 SLPI SMARCA4 SMCO1 SMCP SMG5 SMIM19 SMIM7 SNAPIN SNTA1 SNX27 SORBS3 SOX17 SOX2 SPATA16 SPC24 SPEF2 SPINT2 SPRED3 SPRR1A SPRR1B SPRR2A SPRR2B SPRR2D SPRR2E SPRR2F SPRR2G SPRR3 SPRR4 SQLE SS18L1 SSR2 SST ST3GAL1 ST6GAL1 STARD3 STC1 STK4 STMN4 STX10 SUB1 SUN5 SUPT5H SV2A SWSAP1 SYCE2 SYCN SYDE1 SYNE4 SYS1 SYT11 TAF4B TARS2 TATDN1 TBC1D10C TBCB TBCCD1 TBL1XR1 TCAP TCEA1 TCHH TCHHL1 TDRD10 TDRD12 TDRKH TDRP TECR TEKTL1 TFRC TG TGIF1 THAP1 THAP8 THBS3 THEM4 THEM5 THPO THRA TIMM29 TIMM50 TIPE2 TM4SF19 TM9SF4 TMED1 TMEM147 TMEM205 TMEM207 TMEM212 TMEM221 TMEM38A TMEM41A TMEM44 TMEM65 TMEM71 TMEM79 TMEM94 TMOD4 TNFAIP8L2-SCNM1 TNFRSF10A TNFRSF10B TNFRSF10C TNFRSF10D TNFSF10 TNIK TNK2 TNPO2 TP53INP1 TP53TG5 TP63 TPM3 TPM4 TPRG1 TPX2 TRA2B TRIB1 TRIM35 TRIM46 TRIR TRIT1 TRMT1 TSACC TSHZ3 TSLIG3C TSPAN16 TSPYL5 TTC14 TTC33 TTC9B TTLL9 TUFT1 TXNIP TYK2 TYROBP TYW2 U2AF1L4 UBA2 UBAP2L UBE2Q1 UBE2V1 UBL5 UBQLN4 UBXN7 UGT3A1 UGT3A2 UNC13A UNK UPK1A UQCRB UQCRFS1 URI1 USE1 USF2 USHBP1 USP13 UTS2B VDAC2 VDAC3 VHLL VIRMA VPS45 VPS72 VPS8 VSTM2B VWA5B2 WASHC5 WDR49 WDR53 WDR62 WDR83 WDR83OS WDR87 WDR88 WFDC12 WFDC5 WIZ WTIP XKR7 XXYLT1 YBX1 YEATS2 YIF1B YIPF2 YJU2B YY1AP1 ZBBX ZBTB32 ZBTB7B ZDHHC19 ZFP36 ZFR ZGLP1 ZMAT3 ZMYND8 ZNF136 ZNF146 ZNF181 ZNF20 ZNF217 ZNF30 ZNF302 ZNF317 ZNF333 ZNF433 ZNF439 ZNF44 ZNF440 ZNF441 ZNF442 ZNF443 ZNF490 ZNF491 ZNF503 ZNF507 ZNF536 ZNF546 ZNF558 ZNF559 ZNF559-ZNF177 ZNF562 ZNF563 ZNF564 ZNF565 ZNF572 ZNF596 ZNF599 ZNF625 ZNF627 ZNF639 ZNF653 ZNF687 ZNF69 ZNF699 ZNF700 ZNF709 ZNF763 ZNF780A ZNF780B ZNF791 ZNF792 ZNF799 ZNF823 ZNF844 ZNF846 ZNF878 ZNG1B ZPBP2 ZSWIM4

Column: pone.0238477.s004.xlsx-Supplematary_Table_4-Supplementary_Table_4
Caption: and BRD4, PRKACA, DNMA2, KEAP1 and SMARCA4 19p13.2-p13.11 and they were co-amplified (Table 1; **S4 Table**)  Co-occurrence and mutual exclusivity analysis of Tier 1 CGC-COSMIC genes.(XLSX)  Click here for additional data file
Genes (43): ARNT ASXL1 BCL6 BCL9 BRD4 CALR CCNE1 CDK12 CEBPA DNAJB1 DNM2 EIF4A2 ERBB2 HOOK3 IKBKB IL7R JAK3 KAT6A KAT6B KEAP1 LIFR LMNA LPP LYL1 MAP3K13 MECOM MLLT11 MUC1 MYC MYCL NCOA2 NDRG1 PAX8 PIK3CA PRKACA SDC4 SMARCA4 SOX2 TBL1XR1 TCEA1 TP63 TPM3 TPM4

Column: pone.0238477.s004.xlsx-Supplematary_Table_4-Unnamed_2
Genes (44): AKT2 ARNT ASXL1 BCL6 BCL9 BRD4 CALR CCNE1 CDK12 CEBPA DNAJB1 DNM2 EIF4A2 ERBB2 HOOK3 IKBKB IL7R JAK3 KAT6A KAT6B KEAP1 LIFR LMNA LPP LYL1 MAP3K13 MECOM MLLT11 MUC1 MYC NCOA2 NDRG1 PAX8 PIK3CA PRKACA SDC4 SMARCA4 SOX2 SS18L1 TBL1XR1 TCEA1 TP63 TPM3 TPM4
